Paper: PMC13518271
Source: Rummagene, which extracts columns of genes from supplementary tables. Genes are given as human symbols even where the study used another organism, and not in the table's order.

Column: v1.xml-TABLE_1-Monogenic_PD_form
Genes (16): ATP13A2, CHCHD2, DCTN1, DNAJC13, DNAJC6, FBXO7, GBA1, LRRK2, PARK7, PINK1, PRKN, RAB32, SNCA, SYNJ1, VPS13C, VPS35
